Paper: PMC3641008
Source: Rummagene, which extracts columns of genes from supplementary tables. Genes are given as human symbols even where the study used another organism, and not in the table's order.

Column: 1476-4598-12-31-S3.pdf-0-Gene_symbol
Caption: angiogenesis is caused by a disruption of the balance between proangiogenic and antiangiogenic factors [2**3**]  Additional file 3: Table S1Real time PCR analysis of angiogenesis-related genes in LN229-vIII cells  Click here for file
Genes (29): ADAMTS1 AMOT ANGPT1 ANGPTL2 ANGPTL4 CCN2 CD44 COL15A1 COL18A1 COL4A1 COL4A2 CXCL8 EDIL3 ENPP2 EPHB2 F2 FGF1 FGF2 FLT1 FN1 FOXC2 FST GAPDH GRN GUSB HEY1 HPRT1 HSPG2 VEGFD

Column: 1476-4598-12-31-S3.pdf-0-Gene_symbol_1
Genes (28): IL12A ITGA4 ITGAV ITGB3 KIT MDK MMP2 NRP1 NRP2 PDGFB PDGFRA PDGFRB PROX1 PTN SERPINB5 SERPINF1 TGFA TGFB1 THBS1 THBS2 TIE1 TIMP2 TIMP3 TYMP VASH1 VEGFA VEGFB VEGFC
